Gene lists read by software from the paper's tables and supplementary files (Rummagene). Names were converted to human gene symbols, whatever the organism studied; row order is not kept.

Genes (8): BAG6 C6orf47 CLIC1 GPANK1 MSH5 PPT2 PRB3 WHR1
Column: peerj-08-8572-s007.xlsx-Table_S1-Unnamed_7
Caption: 77 modern landraces and 5 breeding cultivars were used for this study (Fig. S1; **Table S1**)  415 tea accessionsThe accession/clone /collection, the accession name, the zone, the cultivation status, growth habits, the species, the observed heterozygosity, the core collection (N = 299), the core collection (N = 198) and the mini-core collection (N = 148)  Click here for additional data file

Paper: PMC7075365
